Gene lists read by software from the paper's tables and supplementary files (Rummagene). Names were converted to human gene symbols, whatever the organism studied; row order is not kept.

Genes (22): AKT1, AKT3, ARAF, BRAF, CBL, GJA4, GNA11, GNA14, GNAQ, GNB2, HRAS, IDH1, IDH2, KRAS, MAP2K1, MAP3K3, NRAS, PIK3CA, PIK3CD, PIK3R1, PTPN11, TEK
Column: 13023_2024_Article_3196.nxml-Table_2-Gene_Name; 13023_2024_3196_MOESM3_ESM.docx-0-Gene_Name

Paper: PMC11110196
